Paper: PMC5338275
Gene lists read by software from the paper's tables and supplementary files (Rummagene). Names were converted to human gene symbols, whatever the organism studied; row order is not kept.

Column: IJHOSCR-11-1.nxml--Unnamed_2
Caption: significantly activated and inhibited regulators identified. The activated or inhibited regulators are displayed in **Table 5**  Ingenuity Upstream Analysis resultMAPK1IRF4MAPK9TREM1TGM2IFNGNFkB (complex)TNF
Genes (20): LILRB2, S100A12, FCN1, QPCT, CTSS, C5AR1, CD14, MARCKS, S100A9, PLBD1, HK3, NCF1, KCTD12, S100A8, RAB31, FGR, CLEC4A, G0S2, IER3, FPR1
